Paper: PMC6600454
Source: Rummagene, which extracts columns of genes from supplementary tables. Genes are given as human symbols even where the study used another organism, and not in the table's order.

Column: molecules-24-02061.nxml--Unnamed_1
Caption: [37] (Table 3), which allowed for analysis of the selectivity of the reduction pathway (**Table 4**)  The electrophilic (fk+) and nucleophilic (fk−) Fukui functions, as well as the electrophilic and nucleophilic local softness sk+ and sk−, and the corresponding local electrophilicity index ωka at different positions in the compound. Also presented are the electrophilic (Pk+) and nucleophilic (Pk−) Parr functions, and the corresponding local electrophilicity index redefined as ωkbC2C3C3aC4C5C6C7C7a
Genes (6): C3, C6, C4A, C2, C7, C5
